Gene lists read by software from the paper's tables and supplementary files (Rummagene). Names were converted to human gene symbols, whatever the organism studied; row order is not kept.

Genes (2213): CHCHD2, UBA1, UBA6, RAC2, SREBF2, RHOG, BUB1B, TMOD3, IQGAP1, ANXA11, HTATSF1, RAB5C, CDK13, ACTL6A, AIMP2, GRPEL1, KRT13, RAPGEF6, TUBB8, TSEN54, LACTB, SUPT16H, NARF, BCCIP, FNTB, ZNF460, PARP1, CIP2A, MED9, MBNL1, MTA2, CYFIP2, PAFAH1B3, PAIP1, DDX39B, SSB, CLK3, KARS1, PSMD1, DGKZ, PRMT1, RACK1, SNRNP40, HFE, RPS3, ACSL3, NDUFA10, C2CD5, CAT, SQLE, SKP2, HNRNPU, NHLRC2, DDX47, LARP4, SMPD4, IPO7, RANBP6, TRIP6, LONP1, THUMPD1, MYH14, EIF5A2, DCAF7, TCOF1, MED27, GCN1, TCEAL4, SELENOK, FUBP1, DFFA, TEDC1, UQCRC2, TOP3A, HNRNPDL, PPIA, PDPK1, APOBEC3C, ALG3, ARHGEF1, AURKA, TMEM102, ARHGAP45, HNRNPL, GET3, OTUD5, RRP1B, UTP18, MCCC1, RTN4, NFKBIE, IRF2BP1, RPLP1, HADHB, DMAC1, SHARPIN, CSDE1, TUBB2B, RNF214, TBC1D15, EFHD2, CTBP1, TTC4, ARMC1, EEFSEC, GEMIN4, H3-3B, KHSRP, CPNE1, GRIN3B, XPNPEP1, PREP, YWHAE, PRDX4, MAPKAPK3, TUBB6, ABCD3, GLUD1, PPIF, ABHD12, HSP90AA1, GTPBP4, ZDHHC4, ZKSCAN1, URI1, IFT122, KDM6A, ASH2L, ANP32E, RPL7A, ALDH18A1, TOPBP1, IAH1, RTCA, TRMT61A, YTHDF2, PDIA4, THNSL1, GRAP2, TARDBP, LRRC47, RCSD1, ARF3, CDK1, TADA3, ACACA, CSNK2B, HSDL1, NUP50, ATP6V1H, ELF2, FDFT1, LIG1, SEC23A, SMYD5, KCTD5, GSK3A, RAE1, TBC1D13, SEH1L, DDX52, NAGK, GNB2, GNPAT, RPS9, CDCA7L, COQ8B, PPP5C, VAPA, ANGEL2, TOP2B, RPL29, MRFAP1, RIF1, CDK4, PTPN1, TAGLN2, PDE3B, NDC1, UBAP2, HARS1, MYB, PRDX2, ACAP2, MRM2, EIF5B, CASP10, ALDH5A1, TBC1D24, PNPLA2, RNPEP, MEPCE, RSBN1, HAUS7, SKP1, PFN1, RDH11, RPS27, DHCR7, VRK3, USP9X, MRPL3, PIP4K2B, WDHD1, FKBP8, C17orf75, TLN1, LCMT2, ACACB, MAP3K7, EXOSC7, AP1G1, MAP4, STAT5B, CDK9, CHERP, SSRP1, DCP1B, NPM1, CTU2, SF3B3, NUP93, OSBP, STK38, MGMT, PTPN6, LBR, AKT2, ME2, CCT3, NT5C3B, EIF4A3, HAUS6, ISOC1, PARN, NEU3, RFC3, PUS7, CCT7, XXYLT1, PSMA4, PTBP3, EIF3D, STRAP, EIF5AL1, CDKN2AIP, HNRNPUL2, MAP2K2, OGT, RPL17, ALDH9A1, STXBP3, PLCG1, GSK3B, ZNF512, CRYZL1, CENPP, SFXN1, USP44, RAB18, OSBPL3, MTHFD1, SRSF10, PTGES2, SUB1, RHOC, OSBPL11, PSMC4, RPL8, CCDC117, SUCLG1, CKB, BLM, ASF1B, APEH, HAUS2, NUBP2, RNASEH2B, PITPNB, MED15, CCDC25, BCAS3, GEMIN6, GLCCI1, NXN, DIMT1, THOC6, H3C12, HDAC1, MCM7, MAPRE2, IRAK1, ZNF207, HCFC1, ZNF101, DHX40, ALG6, GFER, EEF1A1, PDCD2L, NUDCD2, FLNA, PPP2R1B, LTN1, CLN6, USP34, CCNB2, RAP1B, SCAMP3, SMC2, HNRNPA3, ACAT2, TCF12, SPCS2, MT-ND5, NIT1, VBP1, RBBP4, PSMA7, SYNCRIP, PSMD11, MED1, RNF213, DDX49, RPS10, PPP6C, RPL27A, ARHGAP4, NOP56, CCAR2, GEMIN8, PKM, AMPD2, MVB12A, ZMYM2, COG1, NAA15, MOCS1, CNDP2, MON1B, OSBPL9, HADHA, SMYD3, PPP2R5C, PURA, THOC3, CPSF2, CPPED1, POC5, BLOC1S6, DIAPH1, HNRNPA1L2, SUZ12, SIVA1, U2AF1, LUC7L3, MIF, DNAJA2, ANKHD1, EMD, ELAC2, FASN, ESYT1, SATB1, AGPAT1, PCM1, PTBP1, CDK11B, PEX11B, FAM120A, TRMT1, CTSC, CSTF2T, TECR, ACTR1A, UQCRC1, AP5B1, SART1, ALG13, GMDS, CPT1A, CSNK2A2, CPNE3, MBNL3, FABP5, UBR4, GNL3L, KCNAB2, CUL4A, RBM33, UBE4A, RAD54L2, PTRH1, PITHD1, DGCR8, PREB, GANAB, CDK7, SNX8, OGDH, FIGNL1, CDC42, ACTN1, TXNRD3, PTER, KCTD12, LDAH, DLD, BCAT1, PTTG1IP, GIMAP1, PHAF1, SLC7A1, CCP110, MCM6, SELENOS, H2BC14, TINF2, PCYT1A, C10orf88, COPS4, OCIAD1, CTH, HIRA, BRD1, KEAP1, NUP188, ANAPC2, VARS1, BPNT1, IDH2, AASDHPPT, FNBP4, PCK2, PPP4R2, METAP1, USP4, MAP4K4, TSLIG3B, SND1, HMOX2, EEF1D, MAGEA9B, USP24, THEM6, KIFC1, MRPS18B, GTPBP3, SLC75A1, RPS27A, GMPR2, RHOB, ACTB, SEPTIN9, MACO1, DUS3L, SKA1, LANCL1, DDX1, ACOT8, RAB11FIP1, SMG9, RASAL3, RAB14, U2SURP, ACOX3, SERBP1, HSD17B4, GCLC, HPGD, DNAJA1, RFWD3, LGMN, TESC, HSPA4, ANAPC11, TKT, NOP58, AGL, KCNAB3, HMGB2, PSMD9, TOP2A, KDM1A, ANAPC5, PSMF1, TNRC6C, ALDH16A1, MAU2, HDHD5, MAPK3, HLCS, TMPO, NPM3, MRPL37, TMA16, LDB1, MALT1, AP2B1, MLST8, PSMD7, SLC25A16, CD38, REL, NUDT5, THOC1, GNA15, HSPBP1, GON4L, HJURP, RBM22, PSMB8, RASA2, PPP4R3A, VPS26C, ACD, PNP, YWHAZ, BCL11B, PSMA5, RBBP7, MBNL2, NUP62, ELOVL5, GTF3C3, MDN1, SCRIB, AGPAT5, RRM2, TRABD, NAE1, MPP1, FAHD2B, ALAD, DEF6, CELF1, NCOR2, RUNX1, KIF20A, ACLY, TAF5L, LLGL1, SRSF9, EXOSC9, WARS1, GBE1, IARS2, RPS15, CS, SLA, DHX16, GRB2, PTRH2, EXOSC10, FEM1B, PRRC2C, RPA1, SRSF1, CMSS1, MVD, HSPH1, PCIF1, PBK, KNL1, PPAN, BSDC1, MICAL1, COMT, DPYSL2, NUP54, DFFB, BKGD, AARS2, PSMA2, ERI1, ATRIP, TUBE1, SPC25, AKAP8L, PTP4A2, ELP2, CYBC1, ZNF346, H2BC26, DOK1, NME1, CORO1C, RPS16, PDIA6, WRN, FECH, UCKL1, H2AC20, MSI2, ARAF, NDRG3, HTT, GTF2E1, SMN1, ANP32A, ANKLE2, GRHPR, ARCN1, AIG1, EEF1G, NACC1, STAT1, CSK, CA8, SPTAN1, PUF60, HSD17B10, TAP1, GRB10, POLR2B, DUS2, PAICS, LONP2, KPNA1, ARHGEF7, AP5Z1, FUBP3, FCF1, ATL3, DNM1L, ARHGAP15, GBF1, HSP90B1, EIF3L, MATR3, ATXN2L, SAE1, SNAP23, CXorf38, GIMAP7, MTPAP, ATP1A1, MCM2, ARFIP2, TNPO3, CCT2, SUN1, KBTBD7, SAMM50, TTLL12, C18orf32, DDX59, NUP35, EIF6, RTN3, ANXA2, TYK2, DDX18, SIN3A, STRIP1, WDR82, PRKACB, STXBP2, CNIH4, MAP4K1, HSDL2, GATAD2B, RTCB, PYCR1, CCZ1B, HEATR3, HAUS4, RXRB, HNRNPUL1, BUB3, RASSF5, LEO1, TMEM201, MCM5, HNRNPA2B1, CKAP5, FPGS, DCPH1, BZW1, ATXN2, ACSL4, TBCD, VAT1, GYS1, NME2, NUP153, NRAS, GOPC, RNF40, THOC2, LARP1, DUT, PTDSS1, ARIH1, SMARCC1, MAPK8, RPS24, USP19, GSDMD, STX8, TBC1D4, CKMT1B, NAA35, FN3KRP, FANCI, DDX5, TXNDC5, MAP2K1, NELFA, NFKB2, PGP, WDR36, CAPN1, SDHB, ICMT, SF3B1, DPH2, GPI, SORBS3, POLA1, GTSE1, FBXL6, PGPEP1, MED16, NADK, PPAT, MMS22L, NAB1, H4C16, DCAF13, AKAP8, CAMSAP1, DYNC1H1, RPS13, GGA1, CCNB1, NCKAP1L, SKA3, PITRM1, TSR1, ZDHHC17, ALB, ACSF2, BCAS2, GFPT1, CAMK2G, RPS27L, OCIAD2, GOT2, RPL21, COPG1, TNPO1, HLA-A, GLRX3, WDR73, PPP1CA, GLE1, PTPRC, ABHD5, PRDX6, GSTCD, DHX15, GATD1, SCAMP1, RECQL, STAT6, HERC5, UBOX5, OAT, ADH5, DDX17, CRTC3, CSNK1D, MTHFD1L, UCK2, SRGAP2, GNB1L, LYPLAL1, SCCPDH, IARS1, SEC16A, NAPA, FDPS, PSAP, POP1, SPTLC2, KDM3A, THYN1, DHCR24, IPO8, VASP, ATPAF1, EIF3E, GMPPA, TFDP1, DDX51, KDM3B, PTPN7, CHORDC1, HCLS1, BRF1, VAV1, ATG9A, COPB2, ACP1, POMP, RCC2, OXSR1, UBE3A, POTEE, NUDC, ARFIP1, PCCA, KLC1, MLF2, NAA40, SF3B2, NNT, BCKDHB, FAM162A, SHC1, SARM1, WRAP73, EFTUD2, NBEAL2, VPS39, CUTC, TARS1, RPL13, MTMR12, UBAP1, RNASEH2A, TK1, PRDX5, SMARCD1, SBF1, OSGEPL1, PRPF31, SPAG5, TTC27, NPRL3, PHAX, PASK, KRT10, KPNA2, PTPN11, TNRC6B, ZNF217, FASTKD3, CSTB, ZC3H11A, DBNL, AHCY, DNAJC7, AURKB, MBD3, MMS19, DROSHA, PRPF19, HSPD1, AFG2B, PML, HNRNPM, CDC20, SON, CCDC97, TSC2, HINT1, TUBA1A, PGAM5, HNRNPH3, STARD7, H1-3, DDX3X, CASP3, SCML2, ACADVL, PCMT1, PCYT2, MYH10, PRPF4, ROCK1, THUMPD3, GEMIN5, CCT4, WDR77, MPST, CERS6, STIP1, VPS16, BLVRA, POLA2, EIF4G2, PRMT2IP, PRDX3, ADSL, PRDX1, ORC3, SEC24C, AP3D1, AIP, PGRMC1, CTC1, RFTN1, IDE, TBCE, EIF3B, TPX2, RPS15A, SEC24D, PM20D2, REEP5, EDC3, CYB5B, PRORP, ARHGAP30, TSN, SAP130, RBM14, SFN, TPI1, USP13, TTK, DNAAF5, ARF1, GPHN, EEF2, PCBP3, AAR2, TNFAIP3, PGK1, SMARCA5, SHKBP1, C8orf33, TCF3, YWHAQ, WAS, POGK, FXR2, RPL10A, DCTN1, DCK, DIDO1, PSMD12, LENG8, ARL8B, CD3E, XRN2, CLP1, POLG, PFAS, HACD3, UIMC1, RANGAP1, WRNIP1, UBE2Q1, SEPTIN6, PDCD6IP, HDAC2, UBR5, FLAD1, NR3C1, TACC3, PAPSS1, RPL5, GSC, TOX, RCCD1, TMEM214, SOD1, PYCR2, NRM, MTBP, GNL1, NFATC2, XPOT, SRP72, BOP1, CMAS, TUFM, NUP160, RB1, RAB1B, ATP5F1B, MAVS, IFI16, TMEM245, EIF3G, RBM4, NONO, FBXL12, NT5DC2, DNMT1, FBXO42, WDR24, MAML1, MCMBP, EEF1B2, SAAL1, RARS2, POFUT1, POLD1, HPF1, TIMELESS, SMARCD2, FYB1, LPCAT1, GTF3C4, HDLBP, ADK, HUWE1, DGKA, DDB2, AHSA1, BAG6, NUP58, RPL4, FBRSL1, CACYBP, CNN2, DDHD2, UNC13D, SCRN3, SEPTIN11, BMI1, DDB1, RNF20, DNM2, NUDT8, PLPBP, NCEH1, RTTN, PUS1, SHMT2, ZNF451, DDX20, RPL18, GFUS, GTF2H2C_2, MARF1, SLC35E1, DOHH, ARHGEF6, TXN, CNOT7, ALKBH5, RANBP1, AP1B1, PIP5K1A, DNM1, XAB2, LRR1, G3BP1, FAAP100, PDIA3, CDK6, DDX11, MORC3, MED17, SLC27A2, DCAF16, INTS9, STAMBPL1, CANX, HSPA9, ASNSD1, MOV10, RPL30, CRKL, DSCC1, SPART, RPS6KB1, H2BC21, GLO1, ADD1, PPA2, ACSF3, RAP1GDS1, RPS6KA1, PRKAB1, SEPHS2, AGO2, DAXX, CPSF3, PMPCA, REPIN1, GTF3C5, RPLP0, PSMD13, IDH3B, MAPK14, RIMOC1, HLA-C, HBQ1, TFAM, MDH2, SERPINB9, PGD, BID, IDH1, TOLLIP, ALG11, SRD5A3, SLC3A2, EP300, TXNRD1, ADRM1, ACTN4, EDC4, TRAPPC9, NPEPPS, MRPL39, RIPK1, DENND11, STAU1, HACL2, TSLIG2, TRIB3, TAF6L, TENT5C, DCAF12, H3-7, ARID5B, GPX4, NUCLEOLIN, IREB2, IKZF1, RPL3, SMAD2, LARS2, AARSD1, MTO1, IMPDH1, RARS1, TENT2, PHGDH, RSBN1L, PPA1, NOSIP, GPAT4, TCF25, CDKAL1, COMMD4, PSD4, PSMD3, MARK3, PRPS1, NDUFV1, ATP2A2, METTL16, FERMT3, MMADHC, FHIP2A, LRSAM1, CAP1, RPS6KB2, KDM4B, RPS17, MACROD1, DNAJC9, EIF3M, RPL36AL, ERCC2, PARK7, GMPS, MTCH2, VAV3, MYH9, NUDT16L1, IMPDH2, GDI2, EXOSC3, ASNS, TRMT1L, CELF2, ENDOD1, NIT2, VGLL4, GGA2, GTF3C1, RPSA2, SORD, SEPTIN1, INPP5K, DOCK2, ANKRD10, SMARCC2, UBE2L6, NUP85, STAU2, PDE12, POLDIP2, NELFCD, PPP1CC, NUP107, HGH1, DCXR, H1-5, NAP1L1, EIF4A2, DLAT, SRP19, PSME3, PYCR3, TXNDC12, H2BC12L, RPL35, GLOD4, CLIC1, UBE2L3, ATP6V1A, OGFOD2, HMGCS1, ASCC3, PEX19, UBA52, SDHA, HPS6, ERP44, DNAAF10, TAF6, GFM1, SNRPN, PSAT1, ILKAP, RPL10, THAP11, ADAR, STT3B, G6PD, PA2G4, EZR, EZH2, CAD, RUFY1, RANBP2, COPA, ALAS1, OSBPL6, ARPC1B, PMF1, TBC1D9B, RPL15, ZC3HAV1, PCNA, PIKFYVE, PLS3, CRYL1, DCAF8, RPL12, PELP1, CCNH, RCE1, CUL4B, NASP, ELAVL1, LRCH4, DTL, NDUFS1, HSPA8, UHRF1, TMED1, ZBED4, ADSS2, ARMC6, ILK, YARS1, GATD3, CPSF1, MASTL, SLC25A5, AMMECR1L, ERO1A, SURF4, RPS7, ACOT7, KIF22, ETV3, RPS20, GAPDH, SF3A2, P4HB, RAD21, ZAP70, TMED10, LUC7L2, TMEM187, ILF3, N4BP1, NSUN2, PPP6R3, PCID2, PIP4P1, UPF1, SF3B6, METTL26, APEX1, PWP2, CDIN1, URGCP, ADA, MAPK9, HDAC6, MYO7B, SNX6, PRPSAP2, KPNA3, USP15, CNOT1, MTR, FLNC, POLRMT, PAFAH1B1, STAT3, CBX3, EIF3H, VCPIP1, WDR26, VPS4A, RPS23, SLC27A4, IRF2BP2, OGFR, CBX4, PRPF8, ZFR, NCBP1, SMARCA4, WDR43, LAS1L, DLGAP5, TSG101, CC2D1A, PRAME, MTPN, STING1, GSPT1, HELLS, PLAA, R3HCC1, RUVBL2, PDS5A, RBM28, RBFA, LRRFIP1, NEK9, PCBP1, XRCC5, PGLS, GPATCH2L, SRP9, LSS, RPS6KA3, TELO2, SEC63, PTCD3, TIGAR, RAN, PGAM1, NSMCE2, CCDC47, RRM1, RPL11, ACTA1, USP7, KIF11, RPS5, GSDME, TSR2, MYL6, PABPC1, WAC, ITGB2, AKT1, HNRNPLL, HNRNPF, PLK1, CORO7, XPO7, SPTLC1, RPUSD2, ALG1, GNB1, CEPT1, GNAS, MAT2A, HNRNPH1, CNOT10, PARP10, DHPS, MYO1G, RFC4, CYFIP1, GMEB2, CHD4, WDR83, STRBP, DEPDC1B, H2AZ2, THEMIS, MGST3, PDS5B, TYMS, SMC4, FTSJ1, SARS2, MAGED2, SELENOH, TUBG1, TBC1D17, EIF2S1, RIOX2, GET4, IKBKB, CUL3, HSPA4L, TXNL1, TFRC, CARHSP1, DEK, PDP1, RBPJ, FMNL1, CLPTM1L, DDX24, DCP2, DCP1A, NUP43, YWHAG, OGA, DSTN, TBC1D10C, VDR, TWF2, XPO1, MYBBP1A, ACAA1, ZNF598, HNRNPA1, TRAP1, ELF1, LIMD1, GDI1, PSMA6, TOMM70, PNPO, USO1, ARPC3, TPT1, TTC1, GLMN, C1orf50, RNF25, CD82, NARS1, ABCE1, IPO9, NFKB1, EIF2A, CTBP2, NEK7, LIX1L, USP11, PSMD2, TRAF3IP3, RANBP3, SH3GLB1, LDHA, MTMR3, CHMP5, ABHD17B, CDS2, RPS8, CKAP4, PSMB7, OLA1, SELENOT, ETS1, KPNB1, HK2, ACTR3B, NAT10, TIPRL, ZC3HC1, RAC1, SARAF, STK39, EDEM1, DGUOK, RPN1, MYH11, GLUD2, IMMT, AGPS, PGRMC2, LRBA, RPRD2, RPL23, CHUK, ACAA2, CAPG, UBASH3A, PRXL2B, SNRPF, NUP133, POTEI, CDC37L1, HADH, PPIH, CFL1, DAGLB, RPL18A, CPSF4, EIF2B3, MAGED1, PRKAR1A, TRIM33, PPM1G, DRG2, POLD2, ERCC6L, RNF14, ATG7, PRAF2, PATL1, LSM14A, RELA, PPP2CA, GATA3, NCAPH, WAPL, GSTM3, RICTOR, ATP2A3, RPP30, RFC5, VDAC3, ALDOA, SEC23B, PPP2R1A, TSEN15, ATXN10, SLC39A14, NCAPD2, RGPD3, SPTBN2, SLFN11, TPM3, ZNF668, UBR7, TRIM38, RGPD2, CCM2, ARL1, OTULIN, HNRNPH2, DENND1C, NOL9, HMGB1, PHRF1, RAB3GAP1, LDHB, HNRNPD, NTPCR, FDXR, UBR2, KBTBD11, OSBPL8, PSMB3, ATG4B, TYSND1, PRMT5, FBXO22, PPIAL4G, EIF2S3, PPP6R2, PFKL, PRKAA1, GHDC, ANAPC7, RPL38, FTO, RNF31, CDCA2, CAPRIN1, GRK2, FARSA, MRPL4, RPL7, SLC4A1AP, GCLM, RHOA, AKAP11, EIF4G1, RNH1, MRPS35, PTGES3, PPIP5K2, WDR6, H2BC13, WIPI2, TRMT44, CYRIB, ANP32B, TUBA4A, PPP1CB, ARF4, LARS1, RAB21, ALDH3A2, BAG2, MCCC2, SAR1A, PNO1, SERPINB8, HCCS, IBA57, XPO5, ILF2, CASP2, CSNK1E, PALM2AKAP2, SRRT, FANCD2, THOP1, TRIM65, USP3, LCK, LCP1, POLR1E, PLEKHA2, ID1, ZC3H14, ATP6V1B2, BUB1, ECHDC1, SMN2, FCHO1, IVNS1ABP, GNAI3, ESYT2, KBTBD6, PHF5A, JAK3, TCF19, ARF5, OSBPL5, RRP8, LIG3, GSTO1, POP5, RRP12, DCUN1D5, TMX1, SF1, ALDH6A1, TARBP2, RXRA, MTMR1, NSUN5, REEP4, PRXL2A, RECQL4, TALDO1, FNBP1, FBXL18, QTRT2, COPS6, PPP2R2D, RBM25, BLMH, PLRG1, ASPSCR1, TLK2, SEPTIN8, PCBP2, PEX6, CD81, PPIL4, CSTF2, UBE4B, RNMT, SUGT1, APOBEC3D, SNRNP200, FOXRED1, CMTR2, ANXA1, BCLAF1, DBN1, AP1G2, PPME1, DDX21, CIAPIN1, RAD54B, KIF2C, CMPK1, NCAPD3, COPS2, ACAP1, TCP1, CABIN1, MAGOHB, RASGRP2, NMT1, AAAS, HNRNPK, RUSF1, RPL28, NUP88, CSNK1A1, RPAP1, GLS, MARS2, RBL2, TTI1, CARS1, INPP4A, CLN3, BCAT2, SLC25A3, SRP68, RAB3IL1, RHBDD2, PDHA1, CASP8, SPTBN1, QRSL1, CDK2, UNC45A, DYRK1A, MRPL28, ANKMY2, SIT1, MSN, ACTR3, BRIX1, PNMA2, COMMD2, PPIP5K1, CLTC, PPAN-P2RY11, NCAPH2, RPIA, GOLGA3, H1-4, TUBGCP3, PSME1, FEN1, ARHGAP9, DNMBP, PAXX, PTPA, FBXO46, SACM1L, GTF3C2, ANKRD52, LMNB1, ARID1A, PABPC4, MCM4, PSMA8, TRIM28, CASP6, RETSAT, FBL, DECR2, DNMT3A, CRTC2, TRIM56, DENND2D, MTMR14, TRMT6, NUP155, PROSER1, MLKL, DHX30, UBA2, FADD, PDHB, JAK1, DVL2, RPS3A, SLBP, NAP1L4, PKN1, ACSS1, ESD, GAMT, RFC2, CHI3L2, ZNF326, GNA13, YRDC, VPS51, ACO2, RPS2, RPL19, SRPK1, ADO, ARL8A, FASTKD5, PMPCB, LPP, RAB5B, TAPBP, ANKRD28, GIMAP2, RPS12, XRCC6, ZFP36L2, AGO4, IRGQ, TBL2, MAEA, COX17, ACAD9, BABAM1, EIF3F, KATNB1, EXOC2, FLNB, TBL3, PSMB4, GIGYF2, RPL32, ACO1, GART, ABHD16A, PRIM2, LAGE3, ATP5MK, MKLN1, MCM3, CHEK2, GPX1, NDRG2, SNRNP70, RO60, CARMIL2, HAUS3, BTAF1, TDP1, STK26, FLII, AKR7A2, TEX264, DECR1, CDC37, CCNT1, GNAI2, TBCB, ALDOC, HDAC4, DYNLL1, AIMP1, SLC39A8, PRKDC, SEC24A, ERI3, KRT2, ANXA6, CIAO3, HNRNPR, MDH1, TPP2, HMCES, PHLDB3, RPL22, TSLIG3A, PSME2, MACROH2A1, DEGS1, MTDH, TMEM209, RAB33A, RPS25, TTC33, MTFR1L, ACAD8, MAP3K4, FH, SMARCAD1, ZMIZ2, GAK, SENP3, DHX9, HIBADH, CCT5, PC, TUBB3, MRM3, PSMD14, NIFK, KATNA1, USP5, MTA1, GCAT, MRPL10, DNAJC11, GMIP, USP10, PGK2, HPRT1, BCKDHA, AS3MT, CDR2, SAPCD2, EPHX2, WDR59, SNRPB, GSR, YWHAB, RPL26, TARBP1, ENO2, KHDRBS1, SNW1, TUBA8, MUL1, RFT1, SDE2, CTU1, ADPGK, SELENOO, ARHGDIB, CAND2, DNM3, TMCO1, ACAT1, RPS29, FARSB, EFHD1, SNRPA1, LRRC8A, DHRS13, RPS11, SUGP2, SNRPE, CWF19L1, HNRNPC, PTPN23, EIF3I, RPS19, RBM42, TAF1C, RPS6, YWHAH, FASTKD1, CHEK1, ENO1, PEF1, MKI67, RPL24, PIGO, TROAP, ZGPAT, EVL, DYNC1LI1, ITPA, CENPO, RPS18, CAPZB, RABGGTA, SRSF3, TBC1D10B, PRKD2, CSE1L, ZNRD2, PPP2R5D, GAPVD1, CSTF1, DOCK10, PPP2CB, GAN, RTRAF, BOLA2B, TRMT2B, BOLA1, ACTR2, ELMO1, NCAPG2, IPO5, LRPPRC, MSTO1, SIRAL1, DPF2, PLIN3, IL32, NELFB, POLR2A, AURKC, LRRC59, HDAC3, ZCCHC8, DDX55, PTCD1, EIF2B4, COPS7B, TCF7, BAG5, HAT1, FKBP4, IPO4, IGF2BP3, FOXK1, PDXDC1, LCMT1, VARS2, SYK, FHL2, SOAT1, BRAT1, CCT6A, INTS14, NCAPG, SCP2, ZC3HAV1L, NUMA1, SMU1, AFG2A, HSP90AB1, PDK1, NT5DC1, TRMT2A, LTA4H, PES1, ANKRD27, SENP1, TUBB, CTPS1, PRKRA, VCP, R3HDM1, RPL36, DNPEP, ASMTL, SF3A3, NUBP1, NUDCD1, KLC4, CPSF6, DAZAP1, CEP76, DDX39A, USP22, CNBP, PPCDC, BLOC1S4, TMEM68, ASB3, COPB1, PSMD5, GRK6, APIP, CDK18, CDK5, ARNT, MTHFD2, ANKRD54, CORO1A, PPP6R1, MAP1S, H2AZ1, GSPT2, EIF4A1, HM13, USP48, SNX2, SLC30A7, CARS2, PSMC1, PSMC2, ALDH1A2, FASTKD2, PIN1, PTOV1, SNX1, ECHS1, RSAD1, TMEM33, TUBGCP5, GLRX, CISD2, UBXN1, HPCAL1, SRRM2, RAB7A, TRIM25, ATP6V1G1, PFKFB3, ACTBL2, NUP205, TPM4, VPS37B, ARHGAP19, RMND5A, ABTB3, TRMT112, CDAN1, ZW10, SF3A1, UFC1, PSMB2, PSMG1, TUBB4B, DOK2, CHD8, RPS4X, MAP2K7, CARM1, UBE2I, MTCH1, DCTN4, HNRNPA0, CRBN, EARS2, WDR1, ARID2, HAUS5, MTA3, SNRPD1, TRIP13, ARRB2, MKRN2, PELI2, NCOA1, VIM, PPP2R2A, PFKP, C1QBP, VDAC2, CCT8, RPL6, H1-2, HLA-B, NFATC3, GNL3, RANBP9, ECI2, ATIC, SEC22A, TUBB1, TRAPPC4, CBX5, SH3GLB2, ATP13A1, PSIP1, UCHL5, UNK, PCCB, EPRS1, H2BC18, FOXK2, ZC3H15, AUP1, FOXJ3, GSTP1, AKR1B1, GRWD1, NDUFS2, TCERG1, U2AF2, TLE5, UBE2O, PRKCQ, SHMT1, MIOS, RPL14, MYD88, SAP30BP, PI4KB, AP3S1, SPR, PDXK, MAPK1, SYMPK, VPS18, AVEN, TOMM40, CAND1, H2AC25, RAD51C, PEPD, RTF2, AARS1, VPS26B, DARS1, CLPTM1, C3orf38, CAMK4, SART3, GIT2, NISCH, CIAO2B, CYP51A1, ARL6IP5, ACOX1, PSMA1, ATAD3B, METAP2, ARFGAP3, PYGB, PRRC2A, INTS11, CMIP, RPS14, ELP4, SCRN2, NUP98, AGFG2, FXR1, SFPQ
Column: NIHMS778059-supplement-supp_tables.xlsx-63-R_7_5uM_Jurkat_insitu-symbol
Caption: examples of cysteines that were preferentially liganded by the latter fragments (Fig. 1d and **Supplementary Table 1**)

Genes (1024): ELMO1, ALKBH5, TYSND1, GBP3, WARS1, MYL6, HUWE1, CEPT1, HNRNPA2B1, CORO1C, CTSC, HNRNPU, ALDH9A1, INPP5D, ECM1, DNMT1, DDX18, CHUK, THEMIS2, LARP1, NBEAL2, RTCB, CPT1A, RPL37A, H2BC12L, PRDX3, MCM4, PRORP, KRT13, SNRNP200, COG1, SLC27A2, AZGP1, UBASH3A, ENO2, PSMB1, DNAJC7, LIX1L, RPL7A, BAG5, RPL7, PTGES2, CD38, CCT8, HSPA1L, LRRFIP1, REEP5, RCSD1, RPL4, NIBAN1, MTO1, THEM6, XPOT, VPS18, HNRNPL, RAC2, CASP2, UBAP2, RPS13, PPP1CB, HLA-C, GAPDH, PPP2R5C, UNC13D, OLA1, CPSF6, ADD1, H1-2, FBL, ACADVL, RPL30, PML, FLII, PRPSAP2, AURKB, HSPBP1, GATAD2B, SPTLC2, NUP155, GLS, ACTBL2, SEC24C, PTPN6, CRKL, CAT, HK2, H4C16, DYNC1LI1, SLC25A5, CHEK1, ASMTL, CDC37, PCBP1, TAGLN2, LRRC59, THEMIS, IFI16, CAP1, SHMT2, RAP1B, MSH2, IMPDH2, ATP1A1, PSMA7, PTPRC, ELP3, ANXA2, BTAF1, PREP, PCCA, NISCH, PLEKHA2, PTPN7, CAMK4, RPSA2, LGALS3, HDHD5, COPA, ACAT1, EIF3B, CLTC, C18orf32, ARHGAP45, MRPL37, KRT26, S100A7A, NUP62, AAAS, TRAF1, DIAPH1, CSTB, RANBP2, ANAPC7, NCAPD2, TUBB1, CTSD, KRT79, ACTR2, CPPED1, STAMBPL1, GDI2, IARS1, CCAR2, PPIP5K2, PPM1G, C3orf38, HADHA, NIBAN2, TAP2, HSPA9, EIF4A3, KRT2, RPL3, KIF2A, PEX11B, RHOA, GPI, RRM1, CCT6A, TAPBP, SNX8, TRIM25, AHNAK, RPS3, GCLM, CDK6, PRXL2B, PRPS1, CBR1, GSTCD, PRKCQ, HCFC1, DECR1, RNF214, HSP90AA1, NCEH1, PLEC, ESYT2, SEPTIN6, CAPN2, PSMF1, IREB2, CELF2, TIPRL, BLOC1S3, DDX17, KCTD3, XRCC6, TYMP, ATP5F1A, CYB5B, GNAS, NPEPPS, SF1, ARNT, UBA52, CD74, GTF3C5, HNRNPH2, ARHGAP30, PGD, HSP90AB1, PSMD3, LCP1, SERPINB12, DDB2, HNRNPA1, BAG6, HPS6, DCTN4, KEAP1, TUBB8, HNRNPM, NUP153, TBC1D15, NME2, ALDH18A1, MTA2, RPUSD2, EVL, PGAM1, HAUS4, HAUS3, SPTAN1, SORD, PRDX1, LYZ, ACAA1, ANKRD44, SCP2, ILK, PIK3CD, FTSJ1, ENDOD1, HCLS1, PA2G4, PSMB10, PRAF2, PSMG1, CYFIP2, GSTO1, VASP, GFPT1, CD4, ILF3, FDFT1, TXNDC15, CS, CCT7, PSMC2, SQOR, P4HB, VARS1, LGALS1, SQSTM1, DENND2D, SEPTIN9, VDAC2, PDS5A, RPS10, ACAP1, MCTS1, EPRS1, ESYT1, ILKAP, STAT1, LIME1, EZR, FUBP3, KRT17, PPP2R1A, TUBA8, USP4, IRAK1, PSME3, KDM3A, SLC3A2, H2AZ2, EFTUD2, CASP8, PPP1CA, H2AZ1, S100A8, ATG4B, FARSB, CST1, RPS18, EEFSEC, NUP160, ZC3H12D, RARS1, RGPD3, RAN, TCAF2, ATP5F1B, HLA-A, RPLP0, NUP54, NSUN2, ALAD, EIF6, NAP1L1, CTPS1, STAT5B, UBA1, RPS8, S100A4, ADAR, USP34, WDR6, MDN1, HELLS, EIF3L, KRT27, RPL11, FLAD1, HMOX2, GBP2, CPSF7, PNPLA6, ARHGEF1, ATP6V1A, MTCH2, RPAP1, KRT16, NASP, PRRC2C, UBE2L6, IQGAP1, PRDX4, HNRNPD, XPO1, SNW1, RUVBL1, FMNL1, TELO2, RPL14, TUBA4A, NACC1, RAB5B, RPL19, PRIM2, RPS12, STAT4, ACAA2, TMPO, DSP, PARP4, EIF4A2, GIMAP5, PTBP1, PEF1, MCM7, ACACA, HNRNPF, PPIP5K1, GNAI3, CASP10, NRBP1, TARDBP, FAM120A, JAK1, RPL17, EEF1G, TPI1, APOBEC3C, COPB1, CCT5, RUSF1, RNF213, MSN, H2AC25, H2BC21, HSD17B10, NUDC, TRADD, MCCC2, RPS27L, RPS7, PATL1, STAT3, EEF1D, PDIA6, NOP58, IPO4, DFFA, PSMD6, COMT, RACK1, PKM, NUP210, GIMAP7, CLIC1, ECHDC1, ALB, ASF1B, COQ8B, HGH1, UBR5, KRT3, FABP5, KIF22, PBDC1, SPTLC1, NNT, TRIP13, GNB2, ESD, PPIB, POLR2B, AIMP2, MCMBP, RASGRP2, DOK1, HADHB, S100A9, NUDCD1, VDAC3, SATB1, FLG2, H1-4, KRT9, PITRM1, NCAPG, PRKRA, MAP4K1, DNM1L, PPP2R2A, PIN1, PLPBP, PDK1, TXN, COPS4, RPS4X, OGT, ABHD12, HRNR, ALG1, PPP1CC, PHF5A, ALDOA, KRT76, DYNLL1, TUBB2B, GGA2, UBC, RPL34, DSC3, FN3KRP, DDX39B, PDIA3, ABCE1, ZCCHC8, RAB27A, KRT14, PSMD13, GBP1, GPX1, FPGS, TNPO1, UGP2, CASP6, HNRNPR, MTMR12, SERPINB3, GNB1, COPG1, EIF2S3, SFXN1, TCP1, XRCC5, PPP6C, PYCR2, IAH1, PPCDC, MMS19, RPL6, RFTN1, ISG15, CSTF2T, RPLP1, PDE3B, NEK9, MICAL1, ARPC1B, TTLL12, YWHAE, RPL26, NSUN5, RECQL, RPA1, TRMT112, HBA2, MTMR14, RPS27A, DARS1, SYNCRIP, IRF4, TBC1D10C, STIP1, POLD1, NDRG1, PSD4, CYLD, RPL23, CST4, HNRNPH1, H2AC20, ACOT8, PKP1, DDX5, AKT1, DUT, RPL12, LUC7L2, RETSAT, SND1, LDHA, RPS6KA1, ARHGEF6, CLN6, GSDME, TLN1, RTN4, RASA3, HNRNPLL, DHRS13, CYTIP, STAT5A, TFRC, NOP56, DDX24, ITGB7, DCK, ADSS2, CAPZA1, PSMD2, RPL24, PFKP, IMPDH1, RRM2, NT5DC1, LRRC40, HDAC7, ACTR3, ARPC3, PI4KA, MGMT, OGA, STK10, BRAT1, DDB1, TRIM28, PCBP2, CIAPIN1, NCAPD3, LRRC8A, RPS23, RBM4, TOLLIP, CYFIP1, ACACB, NIT2, CORO7, PSMD14, SARAF, PGAM2, COMTD1, RNH1, CPNE3, UBE2O, PRXL2A, DHX9, FKBP8, PIK3R6, NONO, UCHL5, ACLY, PRKAR1A, RTN3, PMPCB, STAT6, JUP, DSC1, DHX15, FLNA, NOL9, PIP, HSPD1, WDR1, ACO1, SH3GLB2, RAP1A, TUBB, PFAS, DCXR, PABPC4, PMPCA, APEX1, MTR, GRK2, VPS51, MATR3, UBAP1, ARPC2, PDCD6IP, HBB, EIF5AL1, GSTK1, PRDX5, ANXA6, KRT10, PPA1, TXNDC12, HNRNPUL1, PRMT2IP, XPO7, ANGEL2, TRAP1, PARP10, CCM2, HPRT1, PARP15, DDX3X, LCK, RPS3A, GFUS, TIGAR, NOSIP, H1-3, ALDOC, SLC25A3, HNRNPC, THOC6, UQCRC2, ACTN4, PRKD2, APOL3, PES1, GSPT2, GNPAT, DOCK8, HK1, NIT1, MDH1, HPGD, PSME1, RPL13A, ELAC2, ADSL, CARS1, GAK, SELENOT, PPP6R1, YWHAQ, PSMB8, TMX1, IPO5, KHSRP, RASAL3, PDP1, DNM2, HDAC2, NCAPG2, FLI1, OGFR, RPL13, ATIC, RUNX3, MCM5, VIM, CARMIL2, SH2D2A, CBX3, HNRNPA1L2, KCMF1, CA5B, PDPK1, TMOD3, IKBKB, GMPS, TWF2, USP5, PEPD, CMAS, ITGB2, ACAD9, SEC23A, MTMR1, EIF5A2, FOXK1, PABPC1, CDKAL1, NARF, GGCT, PFN1, MTMR3, SELENOO, CORO1A, PAICS, FXR1, ANXA1, CSK, SUN2, ANXA11, HDAC1, TAP1, YWHAZ, INTS14, NUMA1, RPS16, RPL5, RPS14, ATXN10, KRT1, CCT2, MACROH2A1, MYH9, COTL1, LSP1, CAPNS1, KRT4, H3C12, PTPN11, DSG1, CSE1L, USP7, ISG20, SERPINB9, UPF1, BCAS3, BDH1, MDH2, MLKL, USP11, CAPN1, PPP2R2D, GPSM3, NFKB1, HSPH1, ANP32B, GIT1, ATP2A3, CYP51A1, FERMT3, SURF4, RAC1, ATP6V1H, MRPL39, RPS5, STRN, TKT, LIG1, CIP2A, ACTN1, TXNRD1, GNA13, G6PD, RPS6KA3, LPXN, SF3B3, ARHGAP25, TRMT2A, OTUB1, RBBP7, FASN, PGK1, CAPZB, AHCY, WDR81, BID, TES, EDC3, PSMA1, PASK, SEPTIN1, DYNLL2, SMC2, SCCPDH, GSTP1, SLC25A6, IDE, RUFY1, RPS24, PSME2, SMG9, GCN1, SARS2, ALDH16A1, RB1, SEC23B, GATD3, PDCD4, RPL21, HDHD2, PRPS1L1, NUDT16L1, AK2, KPNB1, AP1G2, VCP, PLSCR3, VAV1, SFPQ, DENND1C, NUP93, HAUS5, HSPA8, PHGDH, CKB, KRT80, NDUFS1, MASTL, UBA7, DFFB, TK1, KRT15, BLVRA, DOK2, CTU1, GSDMD, SLC25A4, PFKL, IL16, QKI, CCT4, RPN1, SEPHS2, HSPA1B, MED15, MCCC1, ADO, HNRNPUL2, UBA6, SKP1, SEC24D, SNRPD1, ALG11, RBBP4, ARG1, RAB7A, TUBB3, NUBP2, NFKB2, GSR, ARHGAP9, GEMIN4, DOCK2, MAT2A, RPL29, GLO1, ZC3HAV1, ERO1A, SEC16A, LDHB, SERPINB1, FTO, KRT78, SAMHD1, TGM3, EIF4A1, DGKA, VDR, PPAT, NFATC2, ACAT2, TXNDC5, NCKAP1L, GMFG, RPS17, KIF2C, NCAPH, EEF2, TUBA1A, MAP4, MAGED2, DOCK11, AFG2B, GSPT1, RAB5C, GPX4, AP1G1, NUCLEOLIN, MTHFD1, CPNE1, MBNL1, AARS1, RASSF2, HSP90B1, NEFH, WAPL, DPYSL2, TUBGCP3, NAP1L4, SLFN5, HMGCS1, CNN2, PGP, MPG, RGPD6, ELAVL1, CAD, HSPA4, SNX6, RCC2, PGLS, POP1, AIP, MRPL10, KRT77, POLD2, USP48, TRIM22, APRT, ASNS, ACOT7, CDS2, DOCK10, SELENOH, RPS27, CDK1, MYO1G, DBNL, NUP107, HSPA5, PCNA, ENO1, MCM2, ABHD16A, STK4, S100A7, CASP4, RPL10, PCBP3, TYMS, SRPRA, SHC1, PNPLA2, PRDX2, XPO5, SERPINB4, BAX, ATP2A2, PLCG1, MCM3, ELP2, ZAP70, TCERG1, ACTA1, PTPN1, CAND1, RPS2, EIF3F, TRAF3IP3, KRT6A, PRKDC, ATAD3B, RAC3, EEF1A1, DNPEP, STING1, TUBB4B, DNAJA1, RPS25, H3-3B, LARS1, HAT1, HNRNPK, NAMPT, STIM2, MSH6, PCMT1, LAP3, GLOD4, ACTB, CCT3, DDX39A, SHKBP1, MTHFD1L, GBP5, ASH2L, HLA-B, RPL15, ASNSD1, GNAI2, FCHO1, JAK3, OCIAD2, CASP3, CARM1, OPTN, PC, ZW10, PSMB2, RNF40, SF3B1, INPP4A, FOXRED1, XRN1, DDX50, NPM1, DENND4C, NUP50, PRMT1, CTU2, RPL18, TNPO2, SLFN11, LAS1L, ARPC4, LGALS7B, WDR43, HSPB1, TGM1, IBA57, MALT1, RPS9, MTAP, RNPEP, HFE, GART, MCM6, PPIA, KRT5
Column: NIHMS778059-supplement-supp_tables.xlsx-Tcell_ABPP-ReDiMe-symbol
Caption: examples of cysteines that were preferentially liganded by the latter fragments (Fig. 1d and **Supplementary Table 1**)

Paper: PMC4919207 (part 3 of 4)
